Paper: PMC4584032
Source: Rummagene, which extracts columns of genes from supplementary tables. Genes are given as human symbols even where the study used another organism, and not in the table's order.

Column: JOPH2015-263756.nxml--Gene_symbol
Caption: are mentioned, namely, those displaying a P value below 0.05. Results are presented in **Table 1**  Expression of genes involved in key functions of the RPE at different temperatures compared to controls4°C versus CPhagocytosisANXA2ARPC2CD81CTSDGAS6ITGAVITGB2ITGB5LAMP2MerTKMFGE8MYO7APROS1PTDSS1TLR4WASPPigment synthesisGPR143MITFOCA2PMELSLC45A2TYRP1Visual cycleCRABP1CRABP2LRATRBP1RBP3RBP5RBP7RDH11RDH14RLBP1Adherens junctionsCDH1CDH2CDH4CDH6CDH10CDH11CDH13CDH15CDH16CDH17CDH22CDH23CDH24DSC1DSC2DSC3Tight junctionsACTBCALM1CLDN3CLDN9CLDN11CLDN15CLDN18CLDN19CLDN23CRB3CTNNAF11RJAM3MAGI1MAGI3MPDZOCLNPTENRAB3BTJP1TJP2TJP3Glucose transportSLC2A1SLC2A3SLC2A4SLC2A5SLC2A6SLC2A8SLC2A10SLC2A11SLC2A12SLC2A13SLC2A14Na-K-ATPaseATP1A1ATP1A2ATP1A3ATP1B1ATP1B2ATP1B3
Genes (85): CRABP2, ANXA2, CRB3, CLDN15, PTEN, RBP5, CLDN9, CDH4, F11R, RAB3B, MPDZ, RBP7, MYO7A, CDH10, WAS, RBP3, CD81, SLC2A13, CDH22, CRABP1, TLR4, DSC3, PROS1, CDH17, OCA2, CDH1, GAS6, LRAT, SLC2A3, SLC2A11, MFGE8, TYRP1, DSC2, OCLN, CLDN19, ATP1B1, MITF, GPR143, ATP1A3, CDH11, CDH6, CLDN23, SLC2A6, CDH15, TJP2, ATP1A2, JAM3, CLDN11, CLDN3, ITGB2, CDH16, SLC2A1, SLC2A8, CALM1, ACTB, RBP1, RDH11, MAGI1, CDH2, SLC2A4, RDH14, CTSD, CDH13, SLC2A5, ATP1B2, PTDSS1, PMEL, SLC2A14, CDH23, TJP3, DSC1, CDH24, RLBP1, SLC2A10, TJP1, ITGAV, SLC2A12, ARPC2, CLDN18, SLC45A2, MAGI3, ATP1B3, ITGB5, ATP1A1, LAMP2
